Paper: PMC5399393 (part 5 of 11)
Gene lists read by software from the paper's tables and supplementary files (Rummagene). Names were converted to human gene symbols, whatever the organism studied; row order is not kept.

Column: 12864_2017_3667_MOESM7_ESM.xlsx-Panic_Disorder-node1
Caption: for each member of the ASD sibling group (edge summary included in Additional file **7**)  STRING edge summary for each member of the ASD sibling group. (XLSX 8411 kb)
Genes (324): AANAT ABCB1 ACE ACHE ACTN2 ADA ADCYAP1 ADCYAP1R1 ADH1B ADORA1 ADORA2A ADORA2B ADORA3 ADRA1A ADRA1B ADRA1D ADRA2A ADRB1 ADRB2 AGT AGTR1 AKAP9 AKR1C1 AKR1C2 AKR1C3 ALDH2 ALDH5A1 ANO2 APOE AR ARHGAP35 ASIC1 ASTN1 ASTN2 ATP10A AVP AVPR1A AVPR1B AVPR2 BDKRB2 BDNF CALCA CALCB CALCOCO1 CAMKK2 CARTPT CCK CCKAR CCKBR CHAT CHRM1 CHRM2 CHRM3 CHRM5 CHRNA1 CHRNA2 CHRNA5 CHRNA6 CHRNA7 CHRNB1 CHRNB2 CHRNB3 CHRNB4 CHRNE CHRNG CLU CNR1 CNTF CNTFR CNTN1 CNTN2 CNTN5 CNTN6 CNTNAP1 CNTNAP2 COMT CORT CREB1 CREM CRH CRHBP CRHR1 CRHR2 DAOA DBH DBI DDC DISC1 DLG1 DLG2 DLG3 DRD1 DRD2 DRD3 DRD5 DTNBP1 EGF EGFR GABBR1 GABBR2 GABRA2 GABRA3 GABRA5 GABRA6 GABRB1 GABRB2 GABRB3 GABRD GABRE GABRG1 GABRG2 GABRG3 GABRP GABRQ GABRR1 GABRR2 GABRR3 GAD1 GAD2 GAL GALR1 GALR2 GALR3 GDNF GHRH GHRHR GHRL GHSR GLO1 GLRA1 GLRA2 GLRA3 GLRB GMFB GNRH1 GNRH2 GNRHR GPX1 GRIA1 GRIA2 GRIA3 GRIA4 GRIK1 GRIK2 GRIK3 GRIK4 GRIK5 GRIN2A GRIN2B GRIN3A GRIP1 GRK3 GRM2 GRM3 GRM4 GRM5 GRM6 GRM7 GRP GRPR HCRTR1 HCRTR2 HLA-B HLA-DRB1 HOMER1 HOMER2 HTR1A HTR1B HTR1D HTR1E HTR1F HTR2A HTR2B HTR2C HTR3A HTR3B HTR4 HTR5A HTR6 HTR7 IL10 IL19 INPP1 KNG1 L1CAM LDHA LDHB LEP LEPR LHCGR LIF LYN MAGI2 MAOA MAOB MASP2 NBEA NCAM1 NEUROD1 NEUROD2 NGF NLGN1 NLGN2 NOS1 NOS2 NOS3 NPPA NPPB NPPC NPR1 NPR2 NPS NPSR1 NPY NPY1R NPY2R NPY5R NR3C1 NR3C2 NRCAM NRG1 NRG2 NRG3 NRP1 NRXN1 NRXN3 NSF NSUN4 NTF3 NTF4 NTRK1 NTRK2 NTRK3 NTS NTSR1 NTSR2 OCA2 OGG1 OPRD1 OPRK1 OPRM1 OXT OXTR P2RX4 P2RX7 PAH PDE4B PDYN PENK PER2 PGR PICK1 PIK3CG PLCB4 PLCD1 PLCD4 PLCG1 PLCG2 PLD1 PLD2 PMCH PNMT POMC PPP1R1B PRKCA PRL PRLR PYY RAPGEF4 RELN RGS2 RGS7 S100B SDC2 SDK2 SERPINA1 SERPINA6 SHBG SHMT1 SHMT2 SLC17A6 SLC1A1 SLC1A2 SLC1A3 SLC1A6 SLC1A7 SLC5A4 SLC6A1 SLC6A12 SLC6A13 SLC6A3 SLC6A4 SLC6A5 SLC6A9 SLTM SNAP23 SNAP25 SNAP91 SRD5A1 SST SSTR1 SSTR2 SSTR3 SSTR4 SYN1 TAC1 TAC3 TACR1 TACR2 TBXT TFIP11 TMEM132D TMEM98 TPH1 TPH2 TRH TRHR TSC2 TSPO UBE3A UCN VIP VIPR1 VIPR2

Column: 12864_2017_3667_MOESM7_ESM.xlsx-Panic_Disorder-node2
Caption: for each member of the ASD sibling group (edge summary included in Additional file **7**)  STRING edge summary for each member of the ASD sibling group. (XLSX 8411 kb)
Genes (324): AANAT ABCB1 ACE ACHE ACTN2 ADCYAP1 ADCYAP1R1 ADH1B ADORA1 ADORA2A ADORA2B ADORA3 ADRA1A ADRA1B ADRA1D ADRA2A ADRB1 ADRB2 AGT AGTR1 AKAP9 ALDH2 ALDH5A1 ANO2 APOE AR ARHGAP35 ASIC1 ASIC2 ASTN1 ASTN2 ATP10A AUTS2 AVP AVPR1A AVPR1B AVPR2 BDKRB1 BDKRB2 BDNF BLOC1S6 CALCA CALCB CAMK1 CAMKK2 CARTPT CCK CCKAR CCKBR CHAT CHRM1 CHRM2 CHRM3 CHRM5 CHRNA1 CHRNA2 CHRNA5 CHRNA6 CHRNB1 CHRNB2 CHRNB3 CHRNB4 CHRND CHRNE CHRNG CLU CNR1 CNTF CNTFR CNTN1 CNTN2 CNTN3 CNTN5 CNTN6 CNTNAP1 CNTNAP2 COMT CORT CREB1 CREM CRH CRHBP CRHR1 CRHR2 CRIPT CTNND2 CTSG DAOA DBH DDC DISC1 DLG1 DLG2 DLG3 DRD1 DRD2 DRD3 DRD5 DTNBP1 EGF EGFR ESR1 FAAH GABBR1 GABBR2 GABRA1 GABRA2 GABRA3 GABRA5 GABRA6 GABRB1 GABRB2 GABRB3 GABRD GABRE GABRG1 GABRG2 GABRG3 GABRP GABRQ GABRR1 GABRR2 GAD1 GAD2 GAL GALR1 GALR2 GALR3 GDNF GHRH GHRHR GHRL GHSR GLO1 GLRA1 GLRA2 GLRA3 GLRB GMFB GNB3 GNRH1 GNRH2 GNRHR GPX1 GRIA1 GRIA2 GRIA3 GRIA4 GRIK1 GRIK2 GRIK3 GRIK5 GRIN2A GRIN2B GRIN3A GRIP1 GRK3 GRM2 GRM3 GRM4 GRM5 GRM6 GRM7 GRP GRPR HCRTR1 HCRTR2 HLA-B HLA-DRB1 HOMER1 HOMER2 HTR1A HTR1B HTR1D HTR1E HTR1F HTR2A HTR2B HTR2C HTR3A HTR3B HTR4 HTR5A HTR6 HTR7 IL19 INHBA INPP1 KNG1 L1CAM LDHB LEP LEPR LHCGR LIF MAGI2 MAOA MAOB MBL2 NCAM1 NEUROD1 NEUROG1 NGF NGFR NLGN1 NLGN2 NOS1 NOS2 NOS3 NPPA NPPB NPPC NPR1 NPR2 NPR3 NPS NPSR1 NPY NPY1R NPY2R NPY5R NR3C1 NR3C2 NRCAM NRG1 NRG2 NRG3 NRP1 NRXN1 NRXN2 NRXN3 NSF NSUN4 NTF3 NTF4 NTRK2 NTRK3 NTS NTSR1 NTSR2 OCA2 OGG1 OPRD1 OPRK1 OSM OXT OXTR P2RX4 PDE4B PDXK PDYN PENK PER2 PGR PICK1 PIK3CG PKP1 PLCB4 PLCD4 PLCG1 PLCG2 PLD1 PLD2 PMCH PNMT POMC PON1 PPP1R1B PREB PRKCA PRL PRLR PTK7 PYY RAPGEF4 RELN RGS2 RGS7 S100B SDC2 SERPINA1 SERPINA6 SHMT1 SLC17A6 SLC17A7 SLC1A1 SLC1A2 SLC1A3 SLC1A4 SLC1A6 SLC5A4 SLC6A1 SLC6A11 SLC6A13 SLC6A2 SLC6A3 SLC6A4 SLC6A9 SNAP23 SNAP25 SNAP29 SRD5A1 SST SSTR1 SSTR2 SSTR3 SSTR4 SYN1 TAC1 TAC3 TACR1 TACR2 TBXT TMEM132E TPH1 TPH2 TRH TRHR TSC2 TSPO UCN VIP VIPR1 VIPR2

Column: 12864_2017_3667_MOESM7_ESM.xlsx-Schizophrenia-node1
Caption: for each member of the ASD sibling group (edge summary included in Additional file **7**)  STRING edge summary for each member of the ASD sibling group. (XLSX 8411 kb)
Genes (1382): AANAT ABAT ABCA1 ABCA13 ABCA7 ABCB1 ABCB4 ABCC1 ACACA ACACB ACADSB ACAN ACE ACHE ACKR1 ACLY ACSL4 ACSL6 ACSM1 ACTN2 ACVR1 ACVR1B ADA ADAM15 ADAM22 ADAMTS1 ADAMTS12 ADAMTS16 ADAMTS4 ADCY1 ADCY2 ADCY3 ADCY8 ADCY9 ADCYAP1 ADGRA3 ADGRV1 ADH1B ADH4 ADH5 ADH6 ADH7 ADIPOQ ADM ADORA1 ADORA2A ADRA1A ADRA2A ADRA2B ADRA2C ADRB1 ADRB2 ADRB3 ADSS2 AGER AGO1 AGRP AGT AGXT2 AHI1 AJAP1 AKAP13 AKAP5 AKAP9 AKR1D1 AKT1 AKT2 ALDH1A1 ALDH1A2 ALDH1A3 ALDH2 ALDH3A1 ALDH5A1 ALDH9A1 ALDOA ALK ALOX12 ALS2CL AMBRA1 AMT ANK3 ANKK1 ANXA5 ANXA7 AP3B1 AP3B2 AP3D1 AP3M1 APBA1 APBA2 APOA5 APOB APOC3 APOD APOE APOL1 APOL6 APP APPL1 AQP4 AR ARCN1 ARHGAP18 ARHGAP32 ARHGAP4 ARHGEF11 ARID4B ARID5A ARL5B ARRB2 ARVCF AS3MT ASAH1 ASCL1 ASPM ASTN1 ASTN2 ATF2 ATF4 ATF5 ATM ATN1 ATP1A1 ATP1A2 ATP1A3 ATP1B1 ATP2B1 ATP2B2 ATP2B4 ATP7A ATXN1 ATXN2 ATXN2L ATXN3 ATXN7 AUTS2 AVPR1A AVPR1B AXIN1 B3GALT5 B3GAT1 B3GNT7 BABAM1 BACE1 BAG3 BAP1 BCAN BCHE BCL11A BDNF BHLHE41 BICD2 BLOC1S5 BMAL1 BMAL2 BMP6 BNIP3L BRAP BSN BTBD9 BTG2 BTN3A2 C1QA C1QB C4BPA C9orf72 CABIN1 CACNA1A CACNA1B CACNA1C CACNA2D4 CACNB2 CACNG2 CACNG5 CAD CADM1 CADM3 CALCA CALM1 CAMK2A CAMK2B CAMK2G CAMKK2 CAMKV CAMTA1 CAPN10 CAPN14 CAPRIN1 CARTPT CASK CASKIN1 CAT CBS CCDC149 CCDC25 CCDC60 CCDC88A CCK CCKAR CCKBR CCL2 CCR3 CCR5 CD14 CD38 CD46 CD48 CDC25A CDC42SE2 CDH1 CDH10 CDH12 CDH13 CDH2 CDKN2A CELSR1 CFB CGNL1 CHAT CHGB CHI3L1 CHL1 CHMP1B CHRFAM7A CHRM1 CHRM2 CHRM3 CHRM4 CHRM5 CHRNA10 CHRNA2 CHRNA3 CHRNA4 CHRNA5 CHRNA6 CHRNA7 CHRNA9 CHRNB2 CHRNB3 CHRNB4 CHST1 CHST10 CHST2 CHST8 CIT CLDN5 CLINT1 CLOCK CLSTN2 CLU CMYA5 CNBP CNNM2 CNP CNPPD1 CNR1 CNR2 CNTF CNTN1 CNTN2 CNTN4 CNTN5 CNTN6 CNTNAP1 CNTNAP2 CNTNAP5 COG7 COL25A1 COL4A4 COL7A1 COL8A1 COMT CORO1A CORT COX18 CPLX1 CPLX2 CPLX3 CPLX4 CPS1 CPVL CR1 CREB1 CREBBP CREM CRH CRHBP CRHR1 CRHR2 CRY2 CSF2RA CSF2RB CSMD1 CSNK1D CSNK1E CSNK2A1 CSPG5 CTCF CTLA4 CTNNA1 CTNNA3 CTNNB1 CTNND1 CTNND2 CTSD CUX1 CXCL16 CYBA CYFIP1 CYP17A1 CYP1A1 CYP1A2 CYP26A1 CYP26C1 CYP2C19 CYP2C9 CYP2D6 CYP2E1 CYP3A4 CYP3A5 CYP3A7 DAB1 DAB2 DAG1 DAOA DBH DCC DCDC2 DCLK1 DDC DDR1 DDR2 DDX42 DGCR2 DGCR6 DGCR8 DGKH DGKI DGKZ DHFR DICER1 DISC1 DKK1 DLG1 DLG2 DLG3 DLG4 DLG5 DLGAP1 DLGAP2 DLGAP4 DLX1 DLX2 DMD DMPK DMRT1 DNAAF4 DNAJA2 DNAJB14 DNAJC9 DNMT1 DNMT3A DNMT3B DNMT3L DOC2A DOCK1 DOCK4 DPP10 DPP6 DPYSL2 DRD1 DRD2 DRD3 DRD4 DRD5 DROSHA DRP2 DSP DTNBP1 DUSP1 DUSP6 DYM EBF1 EBF2 EFNB2 EGF EGR1 EGR2 EGR3 EGR4 EHF EHMT1 EHMT2 EIF2AK4 EIF3H EIF4G3 ELAVL2 ELOVL2 ELP3 EML5 EMX2 EN1 ENDOV ENO2 ENPP1 ENTPD4 EPHA6 EPHB1 EPHX2 EPO EPOR ERBB3 ERBB4 ERBIN ESCO2 ESR1 ESR2 ESS2 EXOSC3 F5 FABP3 FABP5 FABP7 FADS1 FADS2 FAH FAN1 FARS2 FAS FASN FAT1 FBN1 FBP1 FBXL3 FBXO45 FCGR1A FCRL3 FEZ1 FGF1 FGF2 FGFR1 FGFR2 FHOD3 FIGN FKBP5 FLNB FMO3 FMR1 FN1 FNIP1 FOXP2 FOXQ1 FRK FSTL1 FTO FXN FYN FZD3 FZD9 GABARAP GABBR1 GABRA2 GABRA3 GABRA4 GABRA5 GABRA6 GABRB1 GABRB2 GABRB3 GABRD GABRG1 GABRG2 GABRG3 GABRP GABRR1 GABRR2 GAD1 GAD2 GADD45A GAL GALC GALR1 GALR3 GAP43 GAS2L1 GATA2 GCLC GCLM GDNF GEMIN4 GFRA1 GFRA2 GH1 GHRL GIPR GJA1 GLI2 GLO1 GLP1R GLS GLS2 GLUD1 GLUD2 GLUL GMPS GNA12 GNA13 GNAI2 GNAS GNB1L GNB3 GNL3 GNPAT GOLPH3 GPC1 GPC6 GPHN GPM6A GPR17 GPR50 GPR78 GPR85 GPR88 GPRIN2 GPX1 GPX3 GRB10 GRB2 GRIA1 GRIA2 GRIA3 GRIA4 GRID1 GRID2 GRIK1 GRIK2 GRIK3 GRIK4 GRIK5 GRIN1 GRIN2A GRIN2B GRIN2C GRIN2D GRIN3A GRIN3B GRIP1 GRK3 GRK6 GRM1 GRM2 GRM3 GRM4 GRM5 GRM6 GRM7 GRM8 GRPR GSK3A GSK3B GSS GSTA1 GSTM1 GSTO1 GSTP1 GSTT1 GSTZ1 GTF2I GULP1 GYS2 H1-5 H2AC11 H2BC11 HABP2 HAGH HAPLN1 HCAR2 HCAR3 HCRT HCRTR1 HCRTR2 HDAC10 HDAC11 HDAC2 HDAC3 HDAC4 HDAC9 HDC HFE HHAT HINT1 HIPK3 HLA-A HLA-B HLA-C HLA-DMB HLA-DOA HLA-DQB1 HLA-DRB1 HLA-E HMG20A HMGA2 HMX3 HNF4A HNMT HOMER1 HOMER2 HOMER3 HOXA1 HP HPS4 HRH1 HRH2 HRH3 HRH4 HS3ST2 HS3ST5 HSD11B1 HSD11B2 HSD3B1 HSP90B1 HSPA1A HSPA1B HSPA1L HSPA5 HSPA8 HSPD1 HSPG2 HTR1A HTR1B HTR1D HTR1E HTR1F HTR2A HTR2B HTR2C HTR3A HTR3B HTR3C HTR3D HTR3E HTR4 HTR5A HTR6 HTR7 HTRA1 HTT ICAM1 IDO1 IFNG IFNL3 IFT54 IGF1 IGF1R IGF2 IGF2BP2 IGF2R IGFBP3 IGLL1 IL10 IL10RA IL12A IL12B IL12RB1 IL13 IL18 IL18BP IL18RAP IL19 IL1A IL1B IL1R1 IL1RAPL1 IL1RN IL2 IL21 IL3 IL3RA IL4 IL5 IL6 IL6R IL9 IMMP2L IMPA2 IMPDH2 INPP4B INSIG1 INSIG2 IPO5 IRS1 IRS4 ITGA4 ITGA8 ITGAV ITGB1 ITGB3 ITGB8 ITIH3 ITIH4 ITPR1 JAG2 JARID2 KALRN KCNAB1 KCNE1 KCNE2 KCNH1 KCNH2 KCNH5 KCNJ10 KCNJ11 KCNJ3 KCNJ6 KCNMA1 KCNN3 KCNQ2 KCNQ5 KIAA0319 KIF21A KIF2A KIF3A KIF5C KLF13 KLF5 KPNA1 KPNA3 KREMEN1 L1CAM LAMB2 LASP1 LEP LEPR LGI1 LIFR LIN7A LIN7C LIPF LMAN2L LMO1 LMOD1 LMOD3 LMX1A LMX1B LPL LRP1 LRP2BP LRP8 LRPAP1 LRRK2 LRRTM1 LRRTM2 LRRTM3 LRRTM4 LSAMP LSM1 LTA LYRM4 MACF1 MAG MAGEL2 MAGI1 MAGI2 MAOA MAOB MAP1A MAP1B MAP3K3 MAP4 MAP6 MAPK14 MAPK3 MAPK4 MAPK8IP1 MAPK8IP2 MAPKAPK3 MAPT MATK MBD1 MBD2 MBP MC2R MC3R MC4R MC5R MCHR1 MCHR2 MCPH1 MDK MDM2 ME2 MECP2 MED12 MED15 MEGF10 MEIS2 MET MGLL MITF MLC1 MMP16 MMP3 MMP9 MPP2 MPP3 MPZ MPZL1 MRTFA MSRA MST1R MT-ATP6 MT-CYB MT-ND2 MT-ND3 MT-ND4L MT-ND5 MT-ND6 MTHFD1 MTHFR MTMR12 MTNR1A MTNR1B MTR MTRR MTTP MYH11 MYH13 MYLIP MYO16 MYO18B MYO5B MYO9B MYT1L NALCN NAPA NAPEPLD NBEAL2 NCAM1 NCAM2 NCAN NCDN NCKAP5 NCOA7 NDE1 NDEL1 NDST3 NDUFS1 NDUFS7 NDUFV2 NECTIN1 NECTIN3 NEDD4 NEFH NEGR1 NELFCD NEO1 NET1 NETO1 NETO2 NEUROG1 NFASC NFIL3 NFKB1 NFKBIL1 NGF NHLRC2 NIPA1 NIPA2 NKAPL NLGN1 NLGN2 NLGN3 NLGN4X NLGN4Y NNMT NOP9 NOS1 NOS1AP NOS2 NOS3 NOTCH1 NOTCH2 NOTCH3 NOTCH4 NOVA1 NPAS2 NPAS3 NPPC NPR3 NPSR1 NPTN NPTX1 NPY NQO1 NQO2 NR1D1 NR2E1 NR2F6 NR3C1 NR3C2 NR4A1 NR4A2 NR4A3 NRCAM NRG1 NRG2 NRG3 NRP1 NRXN1 NRXN3 NSF NT5C2 NTAN1 NTF3 NTNG1 NTRK1 NTRK2 NTRK3 NTSR1 NUBPL NUDT6 NUGGC NUMB NUMBL NXPH2 OGG1 OLIG2 OLR1 OMG OPCML OPRD1 OPRM1 OR2K2 OR2T2 OTX1 OTX2 OXT OXTR P2RX7 PADI2 PADI4 PAFAH1B1 PAH PAICS PAK2 PAK3 PAK5 PARD3 PARL PATJ PAWR PBK PBRM1 PCDH7 PCK1 PCLO PCM1 PCNT PDE10A PDE4A PDE4B PDE4D PDE7B PDGFB PDGFRB PDLIM5 PDYN PDZD2 PDZK1 PEA15 PEMT PER1 PER2 PER3 PGBD1 PGP PHF2 PHGDH PI4K2B PI4KA PIAS2 PICK1 PIK3C2A PIK3C2G PIK3C3 PIK3CA PIK3CB PINK1 PIP4K2A PIP5K1B PITX3 PIWIL2 PLA2G1B PLA2G2A PLA2G4A PLA2G4B PLA2G4C PLA2G4D PLA2G6 PLA2G7 PLAA PLCB4 PLCD1 PLCG2 PLP1 PLXNA2 PLXNA4 PLXNB1 PMCH PNMA2 PNOC POM121L2 POMC POU3F2 PPA2 PPARA PPARD PPARG PPARGC1A PPP1R1B PPP2R2A PPP2R2B PPP3CA PPP3CB PPP3CC PPP3R1 PPP3R2 PPT1 PRDM2 PRKAA1 PRKAA2 PRKAB1 PRKAB2 PRKACG PRKAG1 PRKAG2 PRKAG3 PRKAR2A PRKAR2B PRKCA PRKCE PRKG1 PRL PRLR PRND PRNP PRODH PRPF6 PSAP PSEN1 PSEN2 PSMD9 PTCHD1 PTGDS PTGER4 PTGFRN PTGS1 PTGS2 PTK2 PTK2B PTPN21 PTPN5 PTPRA PTPRF PTPRG PTPRO PTPRZ1 PVR QKI RAB3A RACK1 RANBP1 RAPGEF6 RARA RARB RARG RASD2 RASGRF2 RBFOX1 RBM20 RCAN1 RELA RELN RENBP RET RETREG2 RGS10 RGS12 RGS16 RGS2 RGS4 RGS5 RGS8 RGS9 RHD RHOA RIMS1 RIPK4 RIT2 RLN3 RNF5 ROBO1 ROBO2 ROCK1 RORB RPGRIP1L RPH3A RREB1 RSRC1 RTN4 RUNX1 RXFP3 RXFP4 RXRA RXRB RXRG RYR2 RYR3 S100B SAT1 SCAP SCARA5 SCGB1A1 SCN1A SCN2A SCN8A SDC1 SDC2 SDC3 SDCBP SDCBP2 SDCCAG8 SDK1 SEL1L3 SELE SELENBP1 SEMA3A SEMA3D SEMA5A SEMA6A SEMA6B SEMA6C SERPINA1 SETD1A SETD2 SFN SGCE SGIP1 SH3KBP1 SH3PXD2A SHANK1 SHANK2 SHANK3 SHISA5 SHMT1 SIM1 SIPA1L1 SIRT1 SIRT5 SLAMF1 SLC12A2 SLC12A5 SLC12A6 SLC17A3 SLC17A6 SLC18A1 SLC18A2 SLC19A1 SLC1A1 SLC1A2 SLC1A3 SLC1A4 SLC1A5 SLC1A6 SLC22A23 SLC22A3 SLC23A3 SLC25A12 SLC25A27 SLC26A6 SLC26A9 SLC2A9 SLC30A3 SLC30A8 SLC35B4 SLC39A8 SLC39A9 SLC4A4 SLC6A12 SLC6A13 SLC6A2 SLC6A20 SLC6A3 SLC6A4 SLC6A5 SLC6A9 SLC7A10 SLC7A4 SLCO3A1 SLIT3 SMAD4 SMARCA2 SMARCC1 SMPD1 SNAP25 SNAP91 SNCA SNPH SOD1 SOD2 SORCS1 SORCS3 SORL1 SORT1 SOX10 SOX5 SP8 SPRY4 SPTB SRC SRD5A1 SREBF1 SREBF2 SRR SSTR5 ST3GAL1 ST6GAL2 ST6GALNAC3 ST8SIA2 STAB1 STAC STH STMN1 STON2 STT3A STX1A STX7 STXBP1 SULT4A1 SV2A SV2C SYN1 SYN3 SYNDIG1 SYNE1 SYNGAP1 SYNGR1 SYNJ1 SYT1 SYT11 SYT2 SYT4 TAAR6 TAC1 TACC2 TACR1 TACR3 TAL1 TAOK2 TAP1 TAP2 TAPBP TBC1D1 TBCA TBP TBX1 TBXAS1 TCF4 TCF7L2 TCP1 TDO2 TDP2 TENM4 TENT5A TF TFIP11 TGFB1 TGFBR2 TGIF1 TGM2 TH THBS1 TIMELESS TIMP3 TIMP4 TJP1 TLR2 TLR4 TLR9 TNF TNFRSF1A TNFRSF1B TNIK TNR TNXB TOM1 TOMM40 TP53 TPH1 TPH2 TRAF1 TRANK1 TRH TRIB3 TRIM9 TRPM1 TRPM2 TSC1 TSNARE1 TSNAX TSPAN18 TSPAN7 TSPAN8 TSPO TTR TUBA1A TUBA8 TUBGCP5 TUBGCP6 TXN TXNDC5 UBC UBE2A UBE2D1 UCP2 UFD1 UGDH UGT1A1 UGT1A4 UHMK1 UNC5C UPP2 USP4 USP46 UTRN VAMP1 VAMP2 VAV3 VCAN VDAC1 VDAC2 VDR VEGFA VGF VIP VIPR2 VLDLR VPS13A VRK2 VSNL1 VWF WDR1 WIF1 WNT1 WNT2 WNT7A WWC1 XBP1 XK XKR4 XPNPEP1 XRCC1 XRCC4 YWHAB YWHAE YWHAG YWHAH YWHAQ YWHAZ ZBTB20 ZBTB42 ZC3H13 ZDHHC8 ZEB1 ZFPM2 ZKSCAN4 ZNF202 ZNF365 ZNF395 ZNF480 ZNF74 ZNF804A

Column: 12864_2017_3667_MOESM7_ESM.xlsx-Schizophrenia-node2
Caption: for each member of the ASD sibling group (edge summary included in Additional file **7**)  STRING edge summary for each member of the ASD sibling group. (XLSX 8411 kb)
Genes (1348): AANAT ABAT ABCA1 ABCA7 ABCB1 ABCB4 ABCC1 ABCC6 ACACA ACACB ACAN ACE ACHE ACKR1 ACLY ACSL4 ACSL6 ACSM1 ACTN2 ACVR1 ADA ADAM15 ADAM22 ADAM28 ADAMTS1 ADAMTS4 ADCY1 ADCY2 ADCY3 ADCY8 ADCY9 ADCYAP1 ADGRA3 ADH1A ADH1B ADH4 ADH5 ADH6 ADIPOQ ADM ADORA1 ADORA2A ADRA1A ADRA2A ADRA2B ADRA2C ADRB1 ADRB2 ADRB3 ADSS2 AGER AGO1 AGRP AGT AGXT2 AHI1 AKAP13 AKAP5 AKAP9 AKR1D1 AKT1 AKT2 ALDH1A1 ALDH1A2 ALDH1A3 ALDH2 ALDH3A1 ALDH5A1 ALDH9A1 ALDOA ALK ALOX12 ALS2CL AMBRA1 AMT ANK3 ANKK1 ANXA5 ANXA7 AP3B1 AP3B2 AP3D1 AP3M1 AP3M2 APBA1 APOA5 APOB APOC3 APOD APOE APOL1 APOL2 APOL4 APOL5 APP APPL1 AQP4 AR ARCN1 ARHGAP18 ARHGAP32 ARHGAP4 ARHGEF10 ARHGEF11 ARHGEF19 ARID4B ARID5A ARID5B ARL5B ARRB2 ARVCF ASAH1 ASCL1 ASPM ASTN1 ASTN2 ATF2 ATF4 ATF7IP2 ATM ATN1 ATP1A1 ATP1A2 ATP1A3 ATP1B1 ATP2B1 ATP2B2 ATP2B4 ATP7A ATXN1 ATXN2 ATXN3 AUTS2 AVPR1A AVPR1B AXIN1 B3GAT1 B3GAT2 B3GNT7 BABAM1 BACE1 BAG3 BAP1 BCAN BCHE BCL11A BCL9 BDNF BHLHE41 BICD2 BIK BMAL1 BMAL2 BMP6 BRD1 BSN BTBD9 BTG2 BTN3A1 C1QA C1QB C4BPA C4BPB CABIN1 CACNA1A CACNA1B CACNA1C CACNA2D4 CACNB2 CACNG2 CACNG5 CAD CADM1 CADM3 CALCA CALM1 CALY CAMK2A CAMK2B CAMK2G CAMKK2 CAMTA1 CAPN10 CAPRIN1 CARTPT CASK CASKIN1 CAT CBS CCDC149 CCDC88A CCK CCKAR CCKBR CCL2 CCR5 CD14 CD38 CD46 CDC25A CDH1 CDH10 CDH12 CDH2 CDKN2A CEACAM21 CEACAM6 CELSR1 CFB CGNL1 CHAT CHGA CHGB CHI3L1 CHL1 CHRFAM7A CHRM1 CHRM2 CHRM3 CHRM4 CHRM5 CHRNA10 CHRNA2 CHRNA3 CHRNA4 CHRNA5 CHRNA6 CHRNA9 CHRNB2 CHRNB3 CHRNB4 CHST1 CHST10 CHST2 CHST8 CIT CLDN11 CLOCK CLSTN2 CLU CNNM2 CNPPD1 CNR1 CNR2 CNTF CNTN1 CNTN2 CNTN4 CNTN5 CNTN6 CNTNAP1 CNTNAP2 CNTNAP5 COG7 COL21A1 COL4A4 COL7A1 COL8A1 COMT CORO1A CORT COX18 CPLX1 CPLX2 CPLX3 CPLX4 CPS1 CPVL CR1 CREB1 CREBBP CREM CRH CRHBP CRHR1 CRHR2 CRIPT CRP CRY2 CSF2RA CSF2RB CSMD2 CSNK1D CSNK1E CSNK2A1 CTCF CTLA4 CTNNA1 CTNNA3 CTNNB1 CTNND1 CTNND2 CTSD CUX1 CXCL16 CYBA CYFIP1 CYP17A1 CYP1A1 CYP1A2 CYP26A1 CYP26B1 CYP26C1 CYP2C19 CYP2C9 CYP2D6 CYP2E1 CYP3A4 CYP3A5 CYP3A7 DAB1 DAB2 DAG1 DAO DAOA DBH DBP DCC DCDC2 DCLK1 DDC DDR1 DDR2 DDX6 DGCR2 DGCR6 DGCR8 DGKH DGKI DGKZ DHFR DICER1 DISC1 DKK1 DKK4 DLG1 DLG2 DLG3 DLG4 DLG5 DLGAP1 DLGAP2 DLGAP3 DLGAP4 DLX1 DLX2 DMD DMPK DMRT1 DNAAF4 DNAJA2 DNAJC9 DNMT1 DNMT3A DNMT3B DNMT3L DOC2A DOCK1 DPP6 DPYSL2 DRD1 DRD2 DRD3 DRD4 DRD5 DROSHA DSP DST DTNBP1 DUSP1 DUSP6 DYM EBF1 EFNB2 EGF EGR1 EGR2 EGR3 EHMT1 EHMT2 EIF2AK4 EIF3D EIF4G3 ELAVL2 ELOVL2 ELP3 EMX2 EN1 ENO2 ENPP1 ENTPD4 EPHA6 EPHB1 EPO EPOR ERBB3 ERBB4 ERBIN ESCO2 ESR1 ESR2 ESS2 EXOSC3 F5 FAAH FABP3 FABP5 FABP7 FADS1 FADS2 FAH FAN1 FARS2 FAS FASN FBN1 FBP1 FBXL3 FBXO45 FCGR1A FCRL3 FEZ1 FGF1 FGF2 FGFR1 FGFR2 FHOD3 FIGN FKBP5 FLNB FMR1 FN1 FOLH1 FOXP2 FOXQ1 FRK FSTL1 FTO FXN FXYD6 FYN FZD3 FZD9 GABARAP GABBR1 GABRA1 GABRA2 GABRA3 GABRA4 GABRA5 GABRA6 GABRB1 GABRB2 GABRB3 GABRD GABRG1 GABRG2 GABRG3 GABRP GABRR2 GAD1 GAD2 GADD45A GAL GALC GALR1 GALR3 GAP43 GAS2L1 GATA2 GCLC GCLM GDF2 GDNF GEMIN4 GFRA1 GFRA3 GH1 GHRL GJA1 GJA8 GJB6 GLI2 GLO1 GLP1R GLS GLS2 GLUD1 GLUD2 GLUL GMPS GNA11 GNA12 GNAI2 GNAS GNB1L GNB3 GNL3 GNPAT GOLPH3 GPC1 GPC6 GPHN GPM6A GPR17 GPR50 GPR85 GPX1 GPX3 GRB10 GRB2 GRIA1 GRIA2 GRIA3 GRIA4 GRID1 GRID2 GRIK1 GRIK2 GRIK3 GRIK4 GRIK5 GRIN1 GRIN2A GRIN2B GRIN2C GRIN2D GRIN3A GRIN3B GRIP1 GRK3 GRK6 GRM1 GRM2 GRM3 GRM4 GRM5 GRM6 GRM7 GRM8 GRN GRPR GSK3A GSK3B GSS GSTA1 GSTM1 GSTO1 GSTP1 GSTT1 GSTT2 GSTZ1 GTF2I GULP1 GYS2 H1-5 H2AC11 H2BC11 HABP2 HAPLN1 HAPLN2 HAPLN3 HCAR2 HCAR3 HCRT HCRTR1 HCRTR2 HDAC10 HDAC11 HDAC2 HDAC3 HDAC4 HDAC9 HDC HINT1 HIPK3 HLA-A HLA-B HLA-C HLA-DOA HLA-DQA1 HLA-DQB1 HLA-DRB1 HMG20A HMGA2 HMGXB4 HMX3 HNF4A HNMT HOMER1 HOMER2 HOMER3 HP HPS4 HRH2 HRH3 HRH4 HS3ST2 HSD11B1 HSD11B2 HSD3B1 HSP90B1 HSPA1A HSPA1B HSPA1L HSPA5 HSPA8 HSPD1 HSPG2 HTR1A HTR1B HTR1D HTR1E HTR1F HTR2A HTR2B HTR2C HTR3A HTR3B HTR3C HTR3E HTR4 HTR5A HTR6 HTR7 HTRA1 HTT ICAM1 IDO1 IFNG IFT54 IGF1 IGF1R IGF2 IGF2BP2 IGF2R IGFBP3 IGLL1 IL10 IL10RA IL12A IL12B IL12RB1 IL13 IL18 IL18BP IL18RAP IL19 IL1A IL1B IL1R1 IL1RAPL1 IL1RN IL2 IL21 IL2RB IL3 IL3RA IL4 IL4R IL5 IL6 IL6R IL9 IMMP2L IMPA2 IMPDH2 INPP4B INSIG1 INSIG2 IPO5 IRS1 IRS4 ITGA3 ITGA4 ITGA8 ITGAV ITGB1 ITGB3 ITGB8 ITIH1 ITIH3 ITIH4 ITPR1 JAG2 JARID2 KALRN KCNAB1 KCNE1 KCNE2 KCNH1 KCNH2 KCNH5 KCNJ10 KCNJ11 KCNJ3 KCNJ6 KCNMA1 KCNN3 KCNQ1 KCNQ2 KCNQ5 KIAA0319 KIF21A KIF3A KLF13 KLF5 KMO KPNA1 KPNA3 KREMEN1 L1CAM LAMB2 LASP1 LEP LEPR LGI1 LIF LIFR LIN7B LIN7C LIPF LMO1 LMOD1 LMX1A LMX1B LPL LRP1 LRP2BP LRP8 LRRC7 LRRK2 LRRTM1 LRRTM2 LRRTM3 LRRTM4 LSM1 MACROD2 MAD1L1 MAG MAGI2 MAOA MAOB MAP1A MAP1B MAP3K3 MAP4 MAP6 MAPK14 MAPK3 MAPK4 MAPK8IP1 MAPK8IP2 MAPKAPK3 MAPT MATK MBD1 MBD2 MBD3 MBP MC2R MC3R MC4R MC5R MCHR1 MCHR2 MCPH1 MDGA1 MDK MDM2 ME2 MECP2 MED12 MED15 MEGF10 MET MFAP3 MGAT1 MGLL MITF MLC1 MLEC MMP16 MMP3 MMP9 MOG MPC2 MPO MPP2 MPP3 MPZL1 MRTFA MSRA MSS51 MST1R MT-ATP6 MT-CYB MT-ND2 MT-ND3 MT-ND4L MT-ND5 MT-ND6 MTHFR MTIF2 MTMR12 MTNR1A MTNR1B MTR MTRR MTTP MYH11 MYH13 MYH9 MYLIP MYO18B MYO5B MYO9B NALCN NAPA NAPEPLD NCAM1 NCAN NCDN NCOA7 NDE1 NDEL1 NDST3 NDUFAB1 NDUFS1 NDUFS7 NDUFV2 NECTIN1 NECTIN2 NEDD4 NEFH NEFM NEGR1 NEK4 NELFCD NEO1 NET1 NETO1 NEUROG1 NFASC NFIL3 NFKB1 NGF NIPA1 NIPA2 NKAPL NLGN1 NLGN2 NLGN3 NLGN4X NLGN4Y NNMT NOP9 NOS1 NOS1AP NOS2 NOS3 NOTCH1 NOTCH2 NOTCH3 NOTCH4 NOVA2 NPAS2 NPAS3 NPPC NPR3 NPSR1 NPTN NPTX1 NPY NQO1 NQO2 NR1D1 NR2E1 NR2F6 NR3C1 NR3C2 NR4A1 NR4A2 NR4A3 NRAP NRCAM NRG1 NRG2 NRG3 NRGN NRN1 NRP1 NRXN1 NRXN2 NRXN3 NSF NT5C2 NTAN1 NTF3 NTNG1 NTRK1 NTRK2 NTRK3 NTSR1 NUBPL NUDT6 NUMB NUMBL NXPH1 NXPH2 NXPH3 OGG1 OLIG2 OLR1 OMG OPCML OPRD1 OPRM1 OR2K2 OTX1 OTX2 OXT OXTR PADI2 PADI4 PAFAH1B1 PAG1 PAICS PAK2 PAK3 PAK5 PALB2 PARD3 PARL PATJ PAWR PBK PBRM1 PCK1 PCM1 PCNT PDE4A PDE4B PDE4D PDE7B PDGFB PDGFRB PDLIM5 PDYN PDZD2 PDZK1 PEA15 PEMT PER1 PER2 PER3 PGBD1 PGP PHF2 PHGDH PHOX2B PI4K2B PICK1 PIK3C2A PIK3C2G PIK3C3 PIK3CA PIK3CB PINK1 PIP4K2A PIP5K1B PITX3 PIWIL2 PKNOX2 PLA2G1B PLA2G2A PLA2G4A PLA2G4B PLA2G4C PLA2G4D PLA2G6 PLA2G7 PLAA PLAT PLCB4 PLCD1 PLCG2 PLP1 PLXNA2 PLXNA4 PLXNB1 PMCH PNOC PNPLA8 PNPO POMC PON1 POU3F2 PPA2 PPARA PPARD PPARG PPARGC1A PPP1R1B PPP2R2A PPP2R2B PPP3CA PPP3CB PPP3CC PPP3R1 PPP3R2 PPT1 PRDM2 PRKAA1 PRKAA2 PRKAB1 PRKAB2 PRKACG PRKAG1 PRKAG2 PRKAG3 PRKAR2A PRKAR2B PRKCA PRKCE PRKG1 PRL PRLR PRND PRNP PRODH PRPF6 PRSS16 PSEN1 PSEN2 PTCHD1 PTGDS PTGER4 PTGS1 PTGS2 PTK2 PTK2B PTPN21 PTPN5 PTPRA PTPRF PTPRO PTPRZ1 PVR QKI R3HDML RAB3A RACK1 RANBP1 RANBP9 RAPGEF6 RARA RARB RARG RASD2 RASGRF2 RBFOX1 RCAN1 RDH8 RELA RELL2 RELN RENBP RET RETREG2 RGS10 RGS12 RGS16 RGS2 RGS4 RGS5 RGS8 RGS9 RHOA RIPK4 RIT2 RNF144A RNF213 ROBO1 ROBO2 ROCK1 RORB RPA1 RPGRIP1L RPH3A RREB1 RSRC1 RTN4 RTN4R RUNX1 RXFP3 RXFP4 RXRA RXRG RYR2 RYR3 S100B SAT1 SCAP SCARA3 SCGB1A1 SCN1A SCN2A SCN8A SCT SDC1 SDC2 SDC3 SDCBP SDCBP2 SDCCAG8 SEL1L3 SELE SELENBP1 SEMA3A SEMA3D SEMA5A SEMA6A SEMA6B SEMA6C SERPINA1 SETD1A SETD2 SEZ6L SFN SGCE SGIP1 SH3KBP1 SH3PXD2A SHANK1 SHANK2 SHANK3 SHMT1 SIGMAR1 SIM1 SIRPB1 SIRT1 SIRT5 SLAMF1 SLC12A2 SLC12A5 SLC17A1 SLC17A6 SLC17A7 SLC18A1 SLC18A2 SLC19A1 SLC1A1 SLC1A2 SLC1A3 SLC1A4 SLC1A6 SLC22A3 SLC22A4 SLC23A3 SLC24A5 SLC25A14 SLC25A27 SLC26A6 SLC26A9 SLC2A9 SLC30A3 SLC30A8 SLC35B4 SLC39A8 SLC39A9 SLC4A4 SLC6A11 SLC6A12 SLC6A13 SLC6A2 SLC6A3 SLC6A4 SLC6A5 SLC6A9 SLC7A10 SMAD4 SMARCA2 SMARCC1 SMG6 SMPD1 SNAP25 SNAP29 SNAP91 SNCA SNPH SOD1 SOD2 SORL1 SORT1 SOX10 SP4 SP8 SPARCL1 SPTB SRC SRD5A1 SREBF1 SREBF2 SRR SSTR5 ST18 ST3GAL1 ST7 ST8SIA2 ST8SIA4 STAC STMN1 STON2 STX1A STX7 STXBP1 SULT4A1 SV2A SYN1 SYN3 SYNE1 SYNGAP1 SYNGR1 SYNJ1 SYP SYT1 SYT11 SYT2 SYT4 TAAR6 TAC1 TACC2 TACR1 TACR3 TAL1 TAOK2 TAP1 TAP2 TBC1D1 TBP TBX1 TCF4 TCF7L2 TCP1 TDP2 TENM4 TENT5A TF TGFB1 TGFBR2 TGIF1 TGM2 TH THBS1 TIMP3 TIMP4 TJP1 TLR2 TLR4 TLR9 TMEM245 TNF TNFRSF1A TNFRSF1B TNIK TNR TOMM40 TP53 TPH1 TPH2 TRAF1 TRH TRIB3 TRIM40 TRIM9 TRMT2A TRPM1 TRPM2 TSC1 TSNARE1 TSNAX TSPAN18 TSPAN7 TSPAN8 TSPO TTR TUBA1A TUBA8 TUBGCP5 TUBGCP6 TXN TXNDC5 UBC UBE2A UBE2D1 UCP2 UFD1 UGDH UGT1A1 UGT1A4 UNC5C USHBP1 USP4 UTRN VAMP1 VAMP2 VAV3 VCAN VDAC1 VDAC2 VEGFA VGF VIP VIPR2 VLDLR VRK2 VSNL1 VWF WDR1 WDR11 WIF1 WNT1 WNT2 WNT7A WWC1 XBP1 XK XKR4 XPNPEP1 XRCC1 XRCC4 YWHAB YWHAE YWHAG YWHAH YWHAQ YWHAZ ZC3H13 ZDHHC8 ZEB1 ZFPM2 ZFR2 ZKSCAN4 ZNF184 ZNF202 ZNF395 ZNF804A
